Source: Rummagene, which extracts columns of genes from supplementary tables. Genes are given as human symbols even where the study used another organism, and not in the table's order.

Genes (22): TMEM132A, VSTM2B, MAG, NPTXR, CNTNAP4, SERPINI1, CNDP1, SST, ALDOC, CNTN2, CSPG5, CADM2, APLP1, MOG, ENO2, CBLN2, NRXN2, SLITRK1, LRRC4B, LINGO1, KLK6, NPY
Column: 12014_2024_Article_9494.nxml-Table_2-Unnamed_0

Genes (20): CNDP1, SERPINI1, SLITRK1, VSTM2B, ALDOC, KLK6, CADM2, NPTXR, SST, LINGO1, TMEM132A, NPY, CNTN2, ENO2, NRXN2, APLP1, MOG, FRRS1L, CSPG5, OLFM1
Column: 12014_2024_Article_9494.nxml-Table_3-Protein

Genes (22): NPY, MOG, ENO2, MAG, LRRC4B, SERPINI1, TMEM132A, NPTXR, RTN4RL2, NPTX1, CAMK2B, LINGO1, CSPG5, ALDOC, SST, KLK6, SLITRK1, CBLN2, APLP1, VSTM2B, CAMK2A, NRXN2
Column: 12014_2024_Article_9494.nxml-Table_4-Gene_Name

Genes (7): LINGO1, GFAP, RAB3A, CNDP1, CBLN2, ENO2, ALDOC
Column: 12014_2024_Article_9494.nxml-Table_5-Gene_Name

Paper: PMC11181608
